Gene lists read by software from the paper's tables and supplementary files (Rummagene). Names were converted to human gene symbols, whatever the organism studied; row order is not kept.

Genes (7): DAAM1 EXOC4 GNA12 PRICKLE1 RHOA SCN1A STXBP5L
Column: ijms-26-00591.nxml-Table_1-Gene

Paper: PMC11766052
